Paper: PMC11223164
Gene lists read by software from the paper's tables and supplementary files (Rummagene). Names were converted to human gene symbols, whatever the organism studied; row order is not kept.

Column: JCB_202312069_TableS1.xlsx-Sheet1-Vu_et_al_Journal_of_Cell_Biology
Genes (1693): ANAPC10, HABP2, SLFN13, CCNT1, EMC9, THYN1, KAT7, CKAP2, GMPPB, AGAP3, SLC43A3, STYK1, TIMM44, LCN8, KDM1B, CYBB, TXNRD3, SNAPC5, F8A1, NPY, SRRM2, SGSH, AURKB, HNRNPA1, SNX7, CDC27, INTS9, LCN9, SUN5, SP1, XRCC1, PPHLN1, GALM, TAOK1, TIPIN, SYP, NIPSNAP2, NOL11, VMAC, MDC1, DNAJB7, DICER1, RBM42, SCAF8, SNAI1, COX6B1, LAPTM4B, RPL36A-HNRNPH2, PDE6H, LTV1, CDR2L, COA3, CMTM3, RHOT1, ISX, GLS, CCNE1, PABPN1, RPL36AL, PKM, DHX15, SNX30, RCL1, CEP57, LDLRAP1, FGF1, CHD2, ELOVL6, RRBP1, SRPX, FGF11, RSPH3, FCGRT, GABRR3, LHFPL3, CDK8, COMMD6, MRPL50, NDRG4, APMAP, KAT2A, LARS2, CHMP1A, TACO1, DNAAF1, HIKESHI, EPOP, AMER3, NR3C1, TMEM132B, CDH9, SCN2B, SLC2A6, TUFM, GLT1D1, PAN2, SAMD4B, PEX14, TBKBP1, KHSRP, NHSL3, TMT1A, DYNC1I1, ABHD2, PIGB, SRSF11, SMC1A, MRPS7, PPIA, MAGEB2, SERINC2, CYP4F12, SGMS1, ERCC1, IL18, IDH3G, CNTN1, MTERF4, MFGE8, RBM28, ZMYM6, C14orf119, C1orf52, PITPNC1, SCN2A, GRIA1, PTDSS1, QRICH2, MRPL48, PROP1, JTB, QSOX1, MBIP, UBA7, ERVV-1, PSMD7, SCD, CCT7, C9orf50, MFAP1, MTG1, MIS18BP1, PALM3, PEX2, MAPK14, NUP205, SLF1, CENPK, OPN1LW, COA4, ATP5PD, CAMLG, CRYZL1, PLPP3, ZFYVE28, PDHA1, MTREX, LPCAT2, KRTAP20-3, TPO, MIS18A, SLC25A5, HEXIM1, NODAL, HTR1A, KIF21B, WDR45B, GTF3C3, MPHOSPH8, EIF4G1, PEX5, TSNAXIP1, DDX5, SMARCAD1, SOCS3, ZBTB5, SLC25A36, RFC4, CAAP1, LEO1, PA2G4, EIPR1, REEP2, PHF23, DHX38, TASOR, ANKRD52, PTEN, LIG3, COQ2, RPE, NUDT11, ESS2, TBCD, VHL, DROSHA, TIPRL, KRT74, PRP4K, RCN2, HK2, OPA3, COL6A3, YOD1, ABCA12, ABRAXAS1, STRIP2, FXYD5, SF3B4, HIF1A, GCSH, PDE12, MRPS23, ZNF638, IRF2, PRMT6, UBE2A, MCUR1, PCBD1, DRC9, ALG5, USP25, CCDC71L, PARP1, ILF3, F13B, BZW2, PSMC6, ICA1L, LCAT, CATIP, GGA1, GPR180, DCAF11, STMN2, DEGS1, FASN, ZNF560, USP32, LRRC59, MRPL27, KRTAP23-1, BGLAP, CA2, LCE2C, PIK3C3, ZMYM1, ODC1, UBE2Z, PCGF1, UBE4A, ZCCHC8, CFAP410, H4C16, RPL37A, ZC3HC1, C2orf15, ARMC5, PMF1-BGLAP, NXT1, NUP133, PGLS, RPL10A, ATP5MF-PTCD1, SERPINB5, GEMIN8, INTS2, YAP1, ARL2, NADK2, CPSF2, MFF, FIGNL1, OR2T8, AXIN2, FUS, NXNL2, STRAP, PLD5, GPN3, OR6S1, CEBPD, GATA1, C16orf46, MLF1, CCDC107, DHFR, TMEM11, NOD2, C1QTNF5, SNRNP200, TMCO1, STBD1, AKAP1, RBM12, BLMH, MRPL14, FRRS1L, THSD7B, TCF12, MTFMT, RMDN3, GAS1, CDK5, COPS3, HEBP2, TTLL8, TBC1D9, NUBPL, TXK, ING5, AGO1, NPHP4, NOX4, RNF4, CREBBP, LIMS2, UBL5, TBP, FAN1, NELFCD, PPM1A, SNX9, PSMB7, GCN1, MRGBP, SPEN, CPOX, LMO4, ZNF281, CLCC1, CDRT15, KIFC1, SSNA1, LYZL4, EPC2, OSBPL1A, C17orf107, GAD2, SON, TFCP2L1, INHBC, ERO1A, PIP5K1A, PRKDC, RNF146, PIGF, MEN1, ATR, H1-1, CLDND1, SPRR2E, EXOSC5, PPP1R35, CLTC, TRMT6, BRIX1, SRRT, TMPRSS11F, LAMA3, ALK, ZWINT, GTF2F1, SEC23IP, VPS13B, PEX1, IPO9, OR2G2, TRRAP, RFLNB, RELCH, RPLP0, TPSD1, GPRASP1, PREPL, SCAF1, MAP2, SCN7A, RPL7, ALAD, RBM33, TXLNB, ABCC5, ALDH3B2, CAPSL, SLC25A10, TSR2, MYO18A, FIP1L1, ZBTB35, MRPS5, IKZF1, C4orf46, ITGA11, FZD2, TSPAN13, CCNC, COXFA4L2, TTI1, NDUFA8, PCDHB13, FCRL2, PRKRIP1, TAF5, SLC16A10, CCDC66, MNT, CADM4, MRPL10, USP8, MAP4K3, LOXL1, RPL26, SAMD9L, CPSF4, YPEL5, ZC3H18, VSIR, GATB, UNK, CTSK, MRE11, SAMM50, MCCC2, L1TD1, PRX, C1orf198, SPDYE4, RPL36A, DCLRE1C, MRPL9, RPUSD3, TBX15, MRPS10, CLEC3B, NECAB3, ANKRD18B, DBR1, PCF11, FCRLA, PHGR1, ZFC3H1, GRAPL, H2AC14, SYNCRIP, PHF12, CDC20, RTF1, KCNN4, OBSL1, TCP11, C6orf136, ADSS2, CDKN1C, RASA4B, COX20, THOC1, ALX3, PPP1R15B, DKC1, TLR9, LEFTY1, MAPDA, NICOL1, RBBP4, SRF, OR2T27, C1QA, OR4C3, NRXN1, STPG4, DYNC2LI1, SH2D4B, ARRB1, ZNF296, NDE1, PHF2, DDRGK1, PAGE2, MLYCD, CAPN13, SLCO2B1, CITED1, PIAS3, NONO, YLPM1, PAN3, C19orf38, CXADR, XPNPEP1, RASAL3, MRPL22, KANSL1, ZC3H3, ADRM1, INTS3, SEMA3A, CENPH, PDILT, GNAS, SPTBN5, CNIH3, KLF16, PPIG, COG7, LRRC30, GAR1, GFM1, ZBED6, RHBG, DOCK7, NKX2-8, KRTDAP, WBP11, TP53BP1, PRAC1, INSM2, WNT3, CDC23, AQR, PSIP1, UPF3B, MAP3K7CL, UGT3A2, D2HGDH, UFL1, SLC15A3, CTC1, SNAP23, ZNF627, ZNF318, NOC3L, CCND1, SP140, EP400, ST3GAL5, SDR39U1, CMAS, EPB41L2, DPP4, HNRNPF, GKN2, STK10, ZXDB, PSORS1C2, TAF3, TJP3, ATP1A1, HINT3, SPACA7, PELP1, CAV1, PAXBP1, UGT2A3, DMAP1, OR8S1, LPO, SLTM, IPO5, CCDC6, GRN, MRPL30, NRIP1, MTURN, KIF1C, KIF3B, GNPNAT1, GUCY2C, KIFC2, CALCOCO2, MYC, YJU2B, TFAP4, CPSF7, CFTR, AAMDC, DRC2, CWC25, DDX10, NCAPD3, OR5AR1, GTF2H3, HNRNPAB, COX18, YBEY, DTL, OR4D11, PNP, DGAT1, HECTD1, MCM10, CD99L2, HOMER2, IL1R1, SCUBE3, GRK2, ACAN, ZCCHC14, ATP1B3, BICD1, GNA12, MECR, SMIM8, SLC22A16, MAVS, TTC1, IFNA1, IRF3, SAMD9, SMARCC1, TFDP1, SUZ12, EIF3L, CCDC112, ZFR, NUP155, DPH5, ATOSA, FIGN, ENTPD7, SLC12A7, PTCD1, ZNF783, SERPINB7, LIG4, C6orf120, PHLDB1, TSHZ2, EPB41L1, DNMT1, ACTR5, NUP88, RIMS4, ACP1, USP22, MTX2, PTAFR, C2orf68, GPALPP1, DDX19A, GGA3, SCRN2, POLR2K, SNRPA, CISH, ZMPSTE24, MRPL11, RAD51D, RAPGEF5, GNA11, RBM10, MRPS18B, BTBD3, FOSL1, PRPF40A, CAMTA1, RFT1, LARP7, RAD51B, OPN3, RCBTB2, MRPL41, KMT2A, CCDC174, PRNP, PMP2, KRT77, ARMH3, RMP64, CCDC57, CWC15, PDE1B, INSYN1, SPIDR, MDM4, CT47B1, DDX39A, XPO5, YWHAB, SSR4, B3GALT6, CREBZF, TUBA3C, SLC43A2, CLCA1, NDUFA6, RPS15A, MEIS2, UPF1, GJB3, ADCY3, TTI2, CBLN4, MCRS1, TCF7L2, PCID2, MLST8, NHEJ1, PQBP1, KLF12, RPA1, LRCH4, APEX1, H2AJ, UTP14A, STX4, IRS1, TBC1D2, HYPK, BTAF1, KDM3B, CHAC2, UCHL5, MDM2, MOAP1, PLK1, SLC2A2, PEX19, GTF3C6, EIF3H, TTC27, CCDC47, ARHGAP19, COG3, PCDHGA4, WDR4, FIBP, RAD9B, SSB, PRKACB, HNF4A, BYSL, BRPF3, DLG5, KPNA7, HMGA1, TMCO6, NACAD, LIAT1, CD27, CDK2, CCDC88C, CLEC3A, MICAL2, APLNR, RTL8C, NDUFB6, MRPL13, ARL14EPL, PKMYT1, DBF4, SLC22A4, FKBP8, ZNF358, ARMC3, RUNDC3A, UPK3B, BCLAF1, SPMIP7, MNS1, GPATCH8, STAT5B, DDI2, TMEM126B, KLHDC7B, DR1, TMED7, DSCAML1, SGCD, PLXNA3, POLQ, ZNF677, HSD17B12, RBBP8, TNNT3, TNFSF11, ADAM12, AQP12B, MSI2, PRKCD, KLF5, SPMIP4, GID8, GALNT14, BSG, TBCA, PYROXD1, TRAF4, SLC38A6, LTB, DDO, CIRBP, SLC22A7, BET1L, DACT1, ZSWIM7, KPNB1, LCMT1, FLG2, ERICH2, TPR, TRIR, FKBP6, DYNLT1, MED19, ARHGEF26, TIGD4, SLC9A2, OR9K2, IDI1, STX10, EGLN1, ZC3H11A, TRMT5, MRPL39, CAPN1, APOL2, TOB2, ALDH18A1, RRP1B, SPINDOC, SNAPC1, PCBP4, SLC39A1, TSPYL1, TRIM77, CCDC89, SNRNP40, C8orf44-SGK3, USE1, C16orf90, KRTAP5-11, CRACDL, YTHDF1, PELI3, ATP6V1E1, ING3, PTCH2, TOMM40L, EID1, CDK9, RAD51C, MBOAT1, NUP214, SUSD6, KIFC3, HSP90B1, PIGP, SSR2, SS18, NFATC4, MYO19, RRS1, CD24, SEH1L, MPP7, RPRD1B, SWI5, PEX13, CMTR1, TEX35, AGL, P2RX4, GRAMD2A, KRTAP10-8, TMEM38B, SF3A2, MYL5, TMEM123, RRM1, NFRKB, APC, COPA, SUGT1, RRP15, CUL1, BRPF1, NUP58, MAT2A, PCSK1, MS4A5, INTS14, SLC6A1, XRN1, RNF41, CTPS1, HSF2, NDUFA3, TGM5, RNFT2, MCPH1, KLK9, ICAM3, JUNB, FBXO22, ILF2, STAT2, ZNF585A, ATAT1, RBFA, PPDPF, HOXA3, SLC25A38, UIMC1, TAOK2, HNRNPA0, ATM, DENND2C, PRDM16, DUOXA2, IWS1, VN1R1, CYP4F2, ZNF674, RPGR, THOC6, SUPT20H, ZNF207, KRABD4, CERT1, RGPD6, GJB5, CD160, SERPIND1, PABIR1, SUCLA2, METTL15, FIRRM, PLEKHG2, SLC18A1, CLDN12, KRTAP22-2, SENP1, LAMTOR1, SSBP1, TWF1, DEFB125, PEBP4, CHCT1, SAR1B, SDR42E1, FAM50A, CDCP2, RNASEH2B, ZNF396, DDX3X, LAPTM4A, ACAA1, BARD1, ZBTB14, IRF2BPL, SS18L1, ATRAID, ATP5MK, FZD8, MRPL12, NDUFB2, PCDHA8, ZNF397, VPS16, LDHA, PUS3, BCAP29, SLC4A11, NCAM2, CAPN14, SMAP1, DHODH, MROH9, NMD3, MAGT1, CYB5B, PPARD, DZIP3, NSG1, PIK3C2A, C19orf33, CCL28, GSK3A, CCDC22, ANP32A, LRRC61, KCTD15, ELOA2, MAD2L2, CFAP20, CDK5RAP3, RGPD5, PAG1, KIR2DS4, SRSF10, OR6C6, LEPROTL1, RNF130, DONSON, TMEM161A, GLT6D1, NSFL1C, SRRM1, SLC5A3, C5AR1, ZC3H8, UQCRB, GJA3, NCR2, SUPV3L1, RNGTT, ELOF1, LYPD2, MORF4L1, FBXO28, ANKRD65, TOMM5, FASTKD2, PLEKHG7, MGA, CLDN1, GINS4, DCLRE1B, DEF6, INSL3, NVL, SF3B3, CEP20, RAD51, LRPPRC, FGF16, KRT26, CS, PYGO2, MRPL19, MED12, MAN1A1, AUP1, STN1, ORC4, FANCL, MT1A, CLIP4, HOXD13, C16orf95, KCTD3, PRRC2A, CHSY3, ACTR3, NANOS3, CAMK2B, MARVELD3, ERH, NPTN, ESYT2, MAGI1, ABHD12B, TRPV3, NKRF, PRTN3, GPSM2, DARS1, STRN4, RRP36, AHCTF1, TM9SF2, PRRT1, EIF4G2, PXT1, ERAP2, ACTR3C, ZNF566, ATL3, RPS21, TMPRSS7, RMI2, CASKIN2, NIN, PTPRK, H1-2, ZNF732, VPS53, POT1, HMGN4, DNAJC14, TIMM13, ZC2HC1B, ACSM6, DNAH10, SLC16A3, TERB2, UNC13C, PMF1, DMAC1, EPM2A, DAD1, SETMAR, DHX30, USP16, F2RL1, CXorf38, ZBTB7C, PTGER1, RHOU, OBP2A, PIGO, DDIT4, MUC8, SYT3, NAT16, RAD18, PSMB3, PABPC4, PDCD10, DENND11, DEFB103A, LAMA4, NDUFS8, PIGT, NR1D2, ZGRF1, NARS2, ADGRB3, MED23, RAD50, CNOT10, PDZK1, TENT4B, C10orf67, SHD, POLR2C, CFAP276, NUP42, ING1, SOCS4, GTF2I, MCTS1, SLC17A4, PPIL3, CPSF1, PEX6, NAB1, EXD2, KCNJ8, RAE1, CSNK2A1, EIF4EBP1, DNM3, SKA3, SMARCA5, FZD7, RHBDL3, SDR42E2, ATXN10, INTS6, TULP3, AHCYL1, SYBU, SVEP1, TMEM179, PHF13, ABCC10, PADI1, PRR14, S100A6, TRIM8, GPCPD1, ALDH9A1, NFYC, TCOF1, MSH3, MRPS17, ZNF347, SRSF1, WWTR1, NOMO1, KLK4, DDX39B, MOSPD1, SRSF6, NSUN4, PSG9, PIWIL4, DPH6, MZT1, BLTP3A, ZC3H13, CBX5, UNC45B, PARN, SYNGR2, FGD3, DGCR8, SRRM5, OR4F15, OR5J2, MIEF2, TFPI2, C6orf47, GBP6, METTL13, PYDC1, MDGA1, TAF6L, GPR68, OGFOD1, SIRT7, RHNO1, TFPT, ECT2, RPS18, INTS8, TAS2R7, FCN3, KMT2E, RGS17, LZTS1, LARS1, PUF60, SP3, NECAP2, EHD4, PIMREG, TMEM63C, NSL1, GLRX3, POLR1B, H2AC17, MBD6, TRIM44, PDLIM4, VRK2, PTGFRN, LYPD6, ABHD17A, DHTKD1, SERPINB6, MGST2, ANKRD9, SMARCC2, KCNK5, ATP5MF, IVNS1ABP, PRXL2A, NAA10, FBP2, SAFB, NELFE, MYO3A, MRPL34, TMEM229A, SUV39H1, THAP8, ASB7, CHTOP, PIGC, SUB1, CENPM, MARS2, MED22, DUSP1, HDGF, MTAP, TOMM20, ZSCAN25, POLD1, NAIF1, MKRN2, HAPSTR1, MNDA, HNRNPU, SIGMAR1, SORCS2, INO80C, GJC1, SHISA8, DENR, FAM47A, CHRDL1, VPS29, IQCH, EGR1, SNRNP35, RPL21, CIITA, ATG9B, CT47A7, LCE2B, TPRA1, RBM26, CORO1C, AHNAK, KMT2C, DIPK2B, CFAP97D1, DIPK1C, MORC2, NUDT4, SMARCE1, PSMD11, RPL15, CHD5, MACF1, LRATD1, DENND2D, TCERG1, SHLD1, ZC3H4, FNTA, NCOA5, RPL9, CALHM4, DHCR7, SAP30, SSR1, PRKACA, AKAP8, OSGIN1, WDR26, APOA5, CD79B, NEMF, FYCO1, ZPBP2, H3-3A, BRCA1, CEL, HELLS, EIF2B3, WDR33, CIP2A, VARS1, PLEKHH1, SRPK1, OR8B4, LIX1L, SNW1, RAVER1, ACAD9, UPF2, CD209, EPS8L2, GRSF1, OR10G3, DUT, PCDHA12, KDELR2, WRAP53, RFTN2, CCNO, ARL15, RPL31, NUP54, TMEM70, CYB5D2, ATP2C1, RPL34, GPR50, EZH2, COL6A1, PURB, C1QB, HK3, TANGO6, TRPM7, SRPRB, SIAH2, COL6A6, PNMT, FLOT2, LRRIQ3, INIP, MSI1, BMP1, SULT2A1, RAD17, HUWE1, ITPKB, FRMD4A, COL28A1, C1orf174, OR2T4, RHAG, RTL5, SPANXC, SUSD2, SLC7A5, NPPA, OR7D4, GPI, UBE2J1, PSME2, CSDE1, RBBP5, ZNF91, BPTF, OR5P3, C6orf15, SKIC3, RARRES2, MRPL24, HMGB1, AQP11, CUX1, PALM, SLC67A1, POLR1E, BTBD7, PIGK, FOXK2, LSM7, TDP1, ASB12, PRMT3, TTC17, EFHC2, HDDC2, FDCSP, NCSTN, TUBG1, ADCY10, RAI14, VTI1A, EIF2B4, CTNNB1, PFDN2, ARNT2, CAMK2N1, SNRK, ACADM, RLN1, OR9I1, MRPL20, GABBR2, PYCR1, NBEAL2, PRSS3, ABCA1, NTMT2, THAP2, BBS9, CTIF, PEX12, PPIL1, SYMPK, SOAT1, SAE1, SRSF9, PYY, CEP19, RYK, INTS15, MYNN, OR51E1, IDE, ACOX1, PTBP1, INO80, LETM1, CGAS, ZPR1, APPBP2, SLC7A6OS, CLYBL, ZNF782, SLC4A1, UBE3D, INO80B, P2RX1, GMNC, ZYG11A, TNFAIP8, EED, CORT, CCL4L2, CTDSPL2, DNAJC11, HOXD11, SNX17, ATP2A1, LAMP1, CPSF6, SPSB3, FOXP3, B3GAT3, RTL10, ALPK1, GFPT1, MEAF6, PFKM, MRPS25, TP73, BRD4, PRORP, ARMC2, MED30, C2CD2L, ANAPC4, APBA3, LIPT1, C6orf62, PDHB, NPM1, NEU3, KCNRG, CASK, TRAPPC6B, NDUFB5, NSD1, RALB, NPAS2, ENO4, NUDC, FGF12, LRRIQ1, PPP2CA, PADI4, CDS2, FAM120A, C2orf72, NFAT5, TELO2, CSRP2, BRAT1, CCDC71, PIK3IP1, MAP2K3, INS-IGF2, NDUFB4, MAP7, VCP, GALNT3, PCDHAC2, TLX1, SERPINA6, NUP35, CHP1, SOX11, HMCN2, CP, ACIN1, TPK1, RBM47, EHMT2, CXXC1, CNOT6, TSLIG1, SLC12A6, TRIM43, AKR1C2, SPMIP9, SNCA, CHRNB3, PANK1, CFAP92, IRF6, LMBRD2, UHRF2, SNU13, RBM27, COPE, GJB2, FTHL17, BPIFB3, FUBP1, EIF4E, SRSF7, U2SURP, NDOR1, PRPF38B, FAM133B, SPIN3, SLC6A14, PSMC3IP, BABAM2, MAX, MRPL16, ABCA8, FOXP2, RGP1, PIGV, RPL22L1, PCDHA13, NECAP1, TMT1B, SLC35E1, FOXL2NB, EDNRB, LUZP2, SENP6, ATP5PO, PLCB3, SARNP, MEPCE, TLR8, API5, UFM1, ARHGAP12, YPEL2, NADK, ZFP64, ZNF644, NCAPD2, GSK3B, DORIP1, FAM228A, CIZ1, DPYSL3, GFI1, RBM14, COXFA4, YIPF5, YTHDC1, APOA4, IL34, MSLN, XAGE2, SAMD10, ZKSCAN3, QDPR, ADAMTS13, MPI, GSPT1, PRMT7, RNASEH2C, GABBR1, PALB2, DYNLRB1, VPS35, MPHOSPH6, RPL41, DCPS, UBR2, SLC20A1, LMX1B, EIF3M, LCE5A, PHB1, PGPEP1L, PRAMEF20, MMS22L, PRPF38A, SGPP2, MRPL4, IDH2, MRPL18, MRPS9, DCTN3, PIP5K1C, TSR1, CRYBG3, CUL2, SPTSSA, YEATS4, LRRC58, LRGUK, METAP2, EXOSC6, GTPBP10, PSPN, NR2F2, LCE3A, COL1A2, SWSAP1, LSM14A, FAM81A, MAP1LC3A, ALDH6A1, NRIP2, TMEM161B, CEBPA, ZFP91, RARG, INCENP, SF3B2, PPP4C, UTP4, TTC3, SPX, PRAMEF6, CPNE1, CCT5, GEMIN2, IRF2BP2, EPC1, ENY2, RNASE13, EIF3K, PAPOLA, ATP5PB, AIF1L, MCCC1, ZNF185, AGTR2, KANSL2, MIB2, SMC6

Column: JCB_202312069_TableS2.xlsx-Gene_List-Gene
Genes (80): TBKBP1, LCMT1, TSPYL1, SRPK1, GAR1, SAMD4B, C2CD2L, GRSF1, INTS3, ZBED6, MRPS25, CPSF2, MRPL30, INO80C, PRMT6, SLC12A6, NUBPL, ZC3H3, SUCLA2, FXYD5, NSUN4, MBD6, GFM1, SNRNP40, MRPL50, TMEM70, PDHA1, PKMYT1, HSD17B12, MSLN, PRORP, C10orf67, LEO1, MRPL41, NFYC, WRAP53, ESS2, SERPINB6, PEX5, SMC6, CTIF, INTS8, PEX13, CFTR, NDUFB2, ILF3, PAPOLA, C2orf15, GUCY2C, SRSF11, SLTM, MRPL16, CXXC1, CS, ELOF1, PABPN1, PEX19, CPSF4, MRPS7, OR10G3, SOCS3, ZC3H11A, NDUFS8, PEX14, RNF146, SSR1, PPP2CA, SNW1, CREBBP, DDX3X, MRPL11, NELFE, KCNN4, RFTN2, CPSF1, INTS2, DMAC1, TSNAXIP1, INTS15, PRDM16

Column: JCB_202312069_TableS3.xlsx-siRNA-Vu_et_al_Journal_of_Cell_Biology
Genes (45): TSPYL1, PEX5, INTS3, TTC1, CTIF, CS, GAR1, UFM1, CXXC1, KCNN4, DDX3X, PEX19, PAPOLA, SRPK1, INO80C, PABPN1, ESS2, RNF146, PRNP, PEX14, CPSF2, C2CD2L, PPP2CA, TNKS, INTS8, LCMT1, SOCS3, CCDC47, PMP2, ZC3H11A, PEX1, PDHA1, ATG7, C2orf15, SRSF11, AXIN1, FKBP8, CREBBP, SLTM, INTS15, USE1, ELOF1, DNAJC11, SNRNP40, PEX6

Column: JCB_202312069_TableS4.xlsx-Sheet1-Table_S4_List_of_Antibodies_used_in_Vu_et_al_2024
Genes (15): ACTB, PEX13, TOMM20, MAP1LC3A, ABCD3, BLZF1, PEX5, PGK1, THY1, ATG7, PEX14, TNKS, GAPDH, AXIN1, CASC3
